Source: Rummagene, which extracts columns of genes from supplementary tables. Genes are given as human symbols even where the study used another organism, and not in the table's order.

Genes (10): ACLY, ACVR2A, CASP9, DDR1, SCD5, SOD2, SRPK1, TNFRSF4, VRK2, XCL2
Column: KEPI_20_2521622.nxml-Table_1-Gene; KEPI_20_2521622.nxml-Table_2-Gene; KEPI_A_2521622_SM2941.docx-0-Gene; KEPI_A_2521622_SM2941.docx-1-Gene; KEPI_A_2521622_SM2941.docx-2-Gene

Paper: PMC12184172
